Gene lists read by software from the paper's tables and supplementary files (Rummagene). Names were converted to human gene symbols, whatever the organism studied; row order is not kept.

Genes (11): ZNF787, UTY, TMSB4Y, NEO1, TXLNG, ZFY, RPS4Y1, SMG5, EIF1AX, DNAJC5, HDAC10
Column: ijo-55-05-1049.nxml--Protein
Caption: RPS4Y1, TXLNG and EIF1AX, according to the relationship between gene expression and DNA methylation (**Table IV**)  Known function/phenotype of Protein-protein interaction analysis of differential genes between of gender in different races of patients with gastric cancerGYG2P1RPS4Y1TXLNGEIF1AXDNAJC5HDAC10NEO1SMG5TMSB4YUTYZFYZNF787

Paper: PMC6776187
